Source: Rummagene, which extracts columns of genes from supplementary tables. Genes are given as human symbols even where the study used another organism, and not in the table's order.

Genes (10): POSTN LMO3 IGF2 ZIC1 OVGP1 HOXA9 PON3 PCP4 HOXA4 CXCL1
Column: 1471-2105-11-300.nxml--Gene_name
Caption: 190 genes are common to both Agilent and Affymetrix platforms. Table **3**  Top 10 ranked genes for ovarian serous (OV) cystadenocarcinomaIGF2HOXA4POSTNLMO3ZIC1HOXA9PCP4OVGP1PON3CXCL1

Paper: PMC2893168
